Paper: PMC5716735
Source: Rummagene, which extracts columns of genes from supplementary tables. Genes are given as human symbols even where the study used another organism, and not in the table's order.

Column: oncotarget-08-98360.nxml--TFs
Caption: forest was implemented for variable hunting. Totally, ten regulators’ activities (EPAS1, TP73, TEAD1, DBP, NME**2**)  Basic parameters of regulatory factors used for risk scoreDBPELK1EPAS1ETS2GFI1NANOGNME2NR5A1TEAD1TP73
Genes (10): DBP ELK1 EPAS1 ETS2 GFI1 NANOG NME2 NR5A1 TEAD1 TP73
